Paper: PMC10025452 (part 1 of 2)
Source: Rummagene, which extracts columns of genes from supplementary tables. Genes are given as human symbols even where the study used another organism, and not in the table's order.

Column: mmc7.xlsx-TableS6_trios-TF
Caption: TSS (115,107) and identified 60,120 peak-gene-TF trios involving 17,149 unique peaks and 437 TFs (**Table S6**)  Table S6. Peak-gene-TF trios, related to Figure 4Trios that showed significant correlation between peak accessibility-gene expression, peak accessibility-TF expression, and TF expression-gene expression
Genes (437): ALX1, AR, ARGFX, ARID3B, ARID5A, ARNT2, ARX, ASCL1, ASCL2, ATF2, ATF3, ATF4, ATF6, ATOH7, BACH2, BARX2, BATF, BATF3, BCL11B, BCL6, BHLHE22, BHLHE40, BHLHE41, BMAL1, BNC2, CDX1, CEBPA, CEBPB, CEBPD, CEBPE, CEBPG, CLOCK, CREB1, CREB3L1, CREB3L2, CREB5, CREM, CTCF, CTCFL, CUX2, DBP, DLX2, DLX5, DMRT3, DMRTA1, EBF1, EBF2, EBF3, EGR1, EGR2, EGR3, EGR4, EHF, ELF1, ELF2, ELF4, ELK1, ELK3, ELK4, EMX1, EMX2, ERF, ERG, ESR1, ESR2, ESRRA, ESRRB, ESRRG, ETS1, ETS2, ETV1, ETV3, ETV4, ETV5, ETV6, FERD3L, FIGLA, FLI1, FOS, FOSB, FOSL1, FOSL2, FOXA2, FOXC1, FOXC2, FOXD1, FOXD3, FOXF2, FOXG1, FOXH1, FOXJ3, FOXK1, FOXK2, FOXN3, FOXO1, FOXO3, FOXO4, FOXO6, FOXP1, FOXP2, FOXQ1, GABPA, GATA2, GATA6, GBX2, GCM2, GLI1, GLI2, GLI3, GLIS2, GLIS3, GRHL1, GRHL2, HES1, HES5, HES6, HEY1, HEY2, HIC1, HIC2, HIF1A, HLF, HMBOX1, HMX1, HMX3, HNF4G, HOXB2, HOXB4, HOXB7, HOXB8, HOXC10, HSF1, HSF2, HSF4, IKZF1, IKZF3, IRF1, IRF2, IRF3, IRF5, IRF7, IRF8, IRF9, JDP2, JUN, JUNB, JUND, KLF1, KLF10, KLF12, KLF13, KLF14, KLF15, KLF16, KLF17, KLF2, KLF3, KLF4, KLF5, KLF6, KLF7, KLF9, LEF1, LHX2, LHX6, LIN54, MAF, MAFA, MAFB, MAFF, MAFG, MAFK, MAX, MAZ, MECOM, MEF2A, MEF2B, MEF2C, MEIS1, MEIS2, MEIS3, MEOX2, MGA, MITF, MLXIP, MLXIPL, MSC, MSX1, MSX2, MXI1, MYB, MYBL1, MYC, MYOG, MZF1, NEUROD1, NEUROD2, NEUROG2, NFAT5, NFATC1, NFATC2, NFATC4, NFE2L2, NFIA, NFIB, NFIC, NFIL3, NFIX, NFKB1, NFYA, NFYC, NKX2-2, NKX2-5, NKX6-3, NPAS2, NPAS4, NR1D1, NR1H2, NR1H4, NR2C2, NR2E1, NR2E3, NR2F1, NR2F2, NR3C1, NR3C2, NR4A1, NR4A2, NR6A1, NRF1, OLIG1, OLIG2, ONECUT1, ONECUT2, OSR1, OSR2, OTX1, OTX2, OVOL2, PATZ1, PAX6, PAX7, PBX1, PBX2, PBX3, PKNOX1, PKNOX2, PLAG1, PLAGL1, PLAGL2, POU2F1, POU2F2, POU2F3, POU3F1, POU3F2, POU3F3, POU3F4, POU4F1, POU4F2, POU5F1B, POU6F1, POU6F2, PPARA, PPARD, PPARG, PRDM1, PRDM5, PROP1, PROX1, PRRX2, PTF1A, RARA, RARB, RARG, RBPJ, RBPJL, REL, RELA, RELB, REST, RFX1, RFX2, RFX3, RFX4, RFX6, RORA, RORB, RREB1, RUNX1, RUNX2, RUNX3, RXRA, RXRG, SATB1, SCRT1, SCRT2, SIX1, SIX3, SIX4, SMAD2, SMAD3, SMAD4, SMAD5, SNAI2, SNAI3, SOHLH2, SOX1, SOX10, SOX11, SOX13, SOX15, SOX17, SOX18, SOX2, SOX21, SOX3, SOX4, SOX5, SOX6, SOX8, SOX9, SP1, SP3, SP4, SP8, SP9, SPDEF, SPI1, SPIC, SREBF1, SREBF2, STAT1, STAT2, STAT3, STAT4, STAT5A, STAT5B, STAT6, TAL1, TBR1, TBX1, TBX15, TBX18, TBX19, TBX2, TBX3, TBX4, TBX5, TCF12, TCF3, TCF4, TCF7, TCF7L1, TCF7L2, TCFL5, TEAD1, TEAD2, TEAD3, TEAD4, TFAP2A, TFAP2C, TFCP2, TFCP2L1, TFDP1, TFEB, TFEC, TGIF1, TGIF2, THRA, THRB, TLX2, TP53, TRPS1, TWIST1, TWIST2, USF2, VENTX, VEZF1, VSX1, WT1, XBP1, YY1, ZBTB12, ZBTB18, ZBTB26, ZBTB32, ZBTB7B, ZBTB7C, ZEB1, ZFP14, ZFX, ZIC1, ZIC2, ZIC3, ZIC4, ZIC5, ZKSCAN1, ZKSCAN3, ZNF135, ZNF136, ZNF140, ZNF148, ZNF16, ZNF189, ZNF214, ZNF24, ZNF257, ZNF263, ZNF274, ZNF281, ZNF317, ZNF331, ZNF341, ZNF382, ZNF417, ZNF418, ZNF423, ZNF449, ZNF460, ZNF528, ZNF549, ZNF574, ZNF610, ZNF667, ZNF675, ZNF680, ZNF682, ZNF684, ZNF692, ZNF701, ZNF708, ZNF75D, ZNF768, ZNF816, ZNF93, ZSCAN31, ZSCAN4

Column: mmc4.xlsx-TableS3_ADCtrl_DEGs-Unnamed_0
Caption: of 911 DEGs were identified after considering sex and age as covariates (Figure 2A; **Table S3**)  Table S3. DEGs between AD and control donors within each cell type, related to Figure 2DEGs for AD versus control within each cell type. MAST was used with age and sex as covariates. Genes must be expressed in at least 25% of the cells in that cell type. Significant genes have an adjusted p value < 0.01 and an absolute log2(FC) > 0.25
Genes (892): ABCA1, ABCA8, ABCC4, ABHD17B, ABR, ACSL1, ACSL6, ACSS1, ACTB, ACTR2, ADAM12, ADAM19, ADAMTS6, ADAMTSL1, ADARB2, ADCY2, ADGRL3, AFMID, AGBL4, AGFG1, AGL, AGMO, AGPAT4, AHCYL1, AHI1, AHNAK, AIDA, AKAP10, AKAP13, ALCAM, ALDH1A1, ALDH1L1, ALK, AMER2, ANAPC5, ANKDD1A, ANKRD11, ANKRD18A, ANKRD28, ANKRD30BL, ANKRD36C, ANKRD55, ANKS1B, ANO6, AP1S2, APBA2, APPL2, AQP4, ARAP2, ARGLU1, ARHGAP15, ARHGAP21, ARHGAP24, ARHGAP28, ARHGAP29, ARHGAP39, ARHGAP42, ARHGEF10, ARHGEF3, ARID5B, ARL17B, ARL4C, ARL5A, ARL6IP1, ARPP19, ARPP21, ART3, ASAH1, ASPA, ASTN2, ATF7IP2, ATL2, ATOSA, ATP10B, ATP11A, ATP13A4, ATP1A2, ATP1B1, ATP1B3, ATP2A2, ATP2B4, ATP2C2, ATP6V0C, ATP6V1A, ATXN1, AUH, B4GALT1, BACH2, BBS2, BCKDHB, BCL2, BCL6, BEST3, BEX3, BICD1, BIN1, BOC, BRINP2, BRINP3, BTBD9, C1QB, C2CD2, CA2, CAB39L, CACNA1A, CACNA1B, CACNA1C, CACNA1D, CADM1, CADPS2, CALM1, CALM2, CALM3, CALN1, CAMK2N1, CAP2, CAPZB, CARNS1, CASK, CBLN2, CCDC122, CCDC144A, CCDC3, CCDC7, CCDC88A, CCK, CCL14, CCL28, CCND3, CCNH, CCNI, CCNY, CCSER1, CD109, CD163, CD302, CD44, CD81, CDC14A, CDC14B, CDH10, CDH11, CDH12, CDH2, CDH20, CDH23, CDH8, CDK18, CDK6, CDKL1, CDR2, CDS1, CEP112, CEP350, CEP85L, CERCAM, CFAP47, CFAP54, CGNL1, CHD7, CHKA, CHORDC1, CIITA, CKLF, CLASP2, CLDND1, CLEC2D, CLIP4, CLU, CMC1, CNDP1, CNN3, CNR1, CNTN3, CNTNAP3, CNTNAP3B, CNTNAP4, CNTNAP5, CNTRL, COL21A1, COL24A1, COL25A1, COL27A1, COL4A2, COL4A4, COL5A3, COL9A1, COLEC12, CORO1C, CPD, CPEB1, CPEB2, CPEB3, CPNE8, CPQ, CRB1, CREBRF, CSF2RA, CSGALNACT1, CSMD2, CSMD3, CST3, CTIF, CTNND2, CUX2, CX3CR1, CYBB, DAAM1, DAAM2, DAPK1, DAPK2, DDR2, DGKB, DGKG, DIO2, DIP2B, DKK3, DLEU7, DLG1, DLGAP1, DMD, DNAH11, DNAH7, DNAJC1, DNER, DNM2, DOCK1, DOCK11, DOCK4, DOK6, DPY19L1, DPYD, DRC8, DSE, DST, DTNA, DTNB, DUSP16, EDIL3, EEPD1, EFR3B, EGFR, EGLN3, EHBP1, EID1, EIF4A2, EIF4G3, ELAVL2, ELL2, ELMO1, ELOVL5, ENAH, ENOSF1, ENOX1, ENOX2, ENPP2, EPB41L3, EPHB1, EPS15, EPSTI1, ERBB4, ERBIN, ESRRG, ETNPPL, ETV1, ETV5, FAAH2, FAM107A, FAM107B, FAM135A, FAM13A, FAM13C, FAM171A1, FAM184A, FAR2, FBXL7, FBXO31, FBXW7, FCHSD2, FGD4, FGF14, FGFR3, FIGN, FKBP4, FKBP5, FMN1, FMNL2, FNBP1, FOCAD, FOXO1, FOXP1, FOXP2, FRAS1, FRMD4A, FRMD4B, FRMD6, FRMPD4, FUT9, FYB1, FYN, GAB1, GABRA1, GABRA2, GALNT13, GAP43, GAPDH, GARNL3, GAS7, GCA, GDAP1, GFAP, GJA1, GLCE, GLDN, GLI2, GLI3, GLIS3, GMPR, GNA14, GNAQ, GNG7, GPBP1, GPC5, GPC6, GPCPD1, GPI, GPR155, GPR158, GRAMD1C, GREB1L, GREM1, GRIA2, GRIA4, GRID2, GRIK4, GRIN2C, GRM3, HCLS1, HECW1, HGF, HHAT, HIF1A, HIF3A, HIP1R, HMBOX1, HNRNPDL, HOMER1, HPS3, HS3ST5, HSP90AA1, HSP90AB1, HSPA12A, HUNK, HYDIN, IBTK, IFI16, IGF1R, IGF2R, IGSF21, IKZF2, IL10RA, ILDR2, INPP5D, INTS10, IQCJ-SCHIP1, IQGAP1, IRS2, ITCH, ITGA2, ITGA8, ITGAX, ITGB8, ITPKB, ITPR1, ITPR2, IWS1, KANK1, KANSL1, KANSL1L, KAT2B, KAZN, KCND3, KCNH8, KCNIP1, KCNIP4, KCNMB2, KCNMB4, KCNN2, KCNQ3, KCTD12, KCTD3, KIDINS220, KIF13A, KIF16B, KIF3A, KIF6, KIRREL3, KLHL1, KLHL3, KYNU, L3MBTL4, LAMA2, LDB3, LDLRAD4, LGALS3, LGI1, LHFPL6, LIFR, LIMA1, LMBRD1, LPL, LRFN5, LRIG1, LRMDA, LRP1B, LRP4, LRP8, LRRC7, LRRC8B, LRRFIP1, LRRFIP2, LRRK2, LRRTM3, LTBP1, LUC7L2, LUC7L3, LUZP2, LY96, LYVE1, MAF, MAML2, MAN1A1, MAN1C1, MAOB, MAP1B, MAP4, MAP4K4, MAP7, MAPK14, MAPRE2, MAPT, MBNL1, MDGA2, MED12L, MEF2A, MEF2C, MEGF9, MEIKIN, MFF, MFSD1, MGAT4C, MGAT5, MGST1, MIB1, MINDY2, MITF, MKLN1, MMD2, MOB3B, MOG, MON2, MPHOSPH8, MRAS, MRTFB, MS4A6A, MS4A7, MSR1, MT1E, MT3, MTERF1, MXI1, MYO1D, MYO1E, MYO9B, MYRFL, N4BP2, NACC2, NAP1L2, NAP1L3, NAP1L5, NAV3, NCAM2, NCBP3, NCOA1, NDFIP1, NDRG1, NDRG2, NDUFAF6, NEK11, NETO2, NHSL1, NIPSNAP2, NKAIN2, NKAIN3, NLGN1, NLGN4Y, NOTCH2, NPAS2, NPAS3, NREP, NRGN, NRXN1, NSMAF, NTM, NTRK3, OLFM2, OLR1, OSBPL3, OSBPL6, OSMR, OTOGL, OTUD7B, OXR1, PACRG, PADI2, PAFAH1B1, PALLD, PAM, PAPOLA, PARD3, PARD3B, PARP4, PARP8, PBX1, PCDH17, PCGF5, PCMTD1, PCMTD2, PCSK6, PDCD4, PDE10A, PDE1A, PDE3A, PDE3B, PDE4B, PDE4DIP, PDE7A, PDE8A, PDE8B, PDGFC, PDZD2, PEBP1, PEG3, PELI1, PEX5L, PGAP1, PGM2L1, PHACTR1, PHC2, PHF20, PHF20L1, PHF21A, PIK3C2A, PIK3C2B, PIK3CA, PIP4K2A, PIP5K1A, PIP5K1B, PITPNC1, PJA2, PKNOX2, PLA2G4C, PLCE1, PLCG2, PLCL1, PLD5, PLEC, PLEKHA5, PLEKHA6, PLEKHG3, PLPP4, PLPPR1, PLS3, PLSCR1, PLSCR4, PLXDC2, PNISR, PNMA2, PNPLA7, POLR2F, PPARGC1A, PPM1K, PPP1R12B, PPP6R2, PREPL, PREX2, PRICKLE1, PRICKLE2, PRKAG2, PRKAR1A, PRKCA, PRKD1, PRMT2, PRNP, PSEN1, PSME4, PTCHD1, PTK2B, PTMA, PTPN12, PTPN13, PTPN2, PTPRC, PTPRD, PTPRG, PTPRJ, PTPRT, PXK, PYGL, QDPR, QKI, QTMAN, RAB3B, RAB3IP, RABGEF1, RAD18, RALGAPA2, RALYL, RAMP1, RAPGEF1, RAPGEF6, RASA2, RASGEF1C, RASGRF2, RASSF4, RBFOX3, RBM25, RBMS3, RBPJ, RBPMS, RELN, REPS1, RERG, RFTN1, RGCC, RGS4, RGS6, RHBDL3, RHOBTB1, RHOBTB3, RILPL1, RIN2, RLF, RNASET2, RNF13, RNF144A, RNF144B, RNF149, RNF19A, RNF217, RNF220, RNPC3, ROCK1, RORA, ROS1, RPGR, RPH3A, RPS19, RPS6KA2, RPS6KA5, RTN1, RTN4, RUFY2, RUFY3, RUNX2, RYR2, SAMD4A, SCAMP1, SCD, SCG2, SCIN, SCRN1, SEC14L5, SEL1L3, SELENOP, SEM1, SEMA3B, SEPTIN7, SEPTIN8, SERINC1, SERINC5, SERPINI2, SESTD1, SFMBT2, SGCD, SGCZ, SGK1, SGK3, SH3BGRL, SH3TC1, SHC3, SHISA6, SIK3, SIPA1L1, SKAP2, SKIL, SLA, SLC11A1, SLC13A3, SLC16A10, SLC1A2, SLC20A2, SLC22A23, SLC24A2, SLC25A13, SLC25A33, SLC25A36, SLC25A37, SLC2A13, SLC2A9, SLC35F3, SLC38A2, SLC39A11, SLC39A12, SLC44A3, SLC4A8, SLC5A11, SLC5A3, SLC6A1, SLC6A11, SLC7A2, SLCO1A2, SLCO1C1, SLF2, SLIT2, SMAD1, SMARCA2, SNAP25, SNCA, SNED1, SNTG1, SNX27, SNX29, SORBS1, SOX6, SP100, SPAG1, SPATA13, SPATA6, SPOCK3, SPOP, SPP1, SPRED1, SPRED2, SRCIN1, SREBF2, SRGAP2, SRGAP2B, SRGAP3, SRRM1, SRRM2, SSH2, ST3GAL6, ST6GAL2, ST6GALNAC3, ST8SIA1, STARD13, STK38L, STMN1, STMN2, STRBP, STRN, STXBP5L, SUCLG2, SUGCT, SULF2, SV2A, SVIP, SYN3, SYNDIG1, SYNE1, SYNJ2, SYNM, SYNPR, SYT1, SYT11, SYT14, SYTL4, TAB2, TACC1, TAFA1, TAFA2, TANC2, TANK, TAOK3, TAPT1, TASP1, TBC1D1, TBC1D12, TBC1D14, TBC1D2B, TBC1D5, TBC1D8, TCF4, TENM2, TENT2, TESK2, TFEC, TFRC, TGFB2, TIAM1, TIAM2, TLR2, TMC7, TMEFF1, TMEM132C, TMEM144, TMEM163, TMEM165, TMEM232, TMEM63A, TMEM65, TMSB4X, TMTC1, TMTC4, TNFAIP8, TNIK, TNK2, TNPO1, TNRC18, TNS3, TOGARAM2, TP53TG5, TPCN1, TPD52L1, TPK1, TPST1, TRAF3IP2, TRIO, TRPM2, TRPM3, TRPS1, TSC22D1, TSPAN7, TSPYL1, TTN, TUBA1B, TXNIP, UACA, UBASH3B, UGCG, UNC5D, USP15, USP9Y, UST, UTRN, UTY, UVRAG, VAMP2, VAV3, VCAN, VEGFA, VIM, VMP1, VOPP1, VPS41, VPS8, VSNL1, VTI1A, WDR49, WIPF1, WIPF3, WLS, WNK1, WSB1, WWOX, WWP1, XYLT1, YWHAB, YWHAG, YWHAH, YWHAZ, ZBTB16, ZC3HAV1, ZDHHC2, ZDHHC21, ZEB2, ZFPM2, ZFYVE16, ZHX2, ZKSCAN1, ZNF146, ZNF280D, ZNF365, ZNF493, ZNF608, ZNF609, ZNF704, ZNF706, ZNF804B, ZNF98, ZSWIM6

Column: mmc4.xlsx-TableS3_ADCtrl_DEGs-gene
Genes (911): ABCA1, ABCA8, ABCC4, ABHD17B, ABR, ACSL1, ACSL6, ACSS1, ACTB, ACTR2, ADAM12, ADAM19, ADAMTS6, ADAMTSL1, ADARB2, ADCY2, ADGRL3, AFMID, AGBL4, AGFG1, AGL, AGMO, AGPAT4, AHCYL1, AHI1, AHNAK, AIDA, AKAP10, AKAP13, ALCAM, ALDH1A1, ALDH1L1, ALK, AMER2, ANAPC5, ANKDD1A, ANKRD11, ANKRD18A, ANKRD28, ANKRD30BL, ANKRD36C, ANKRD55, ANKS1B, ANO6, AP1S2, APBA2, APOE, APPL2, AQP4, ARAP2, ARGLU1, ARHGAP15, ARHGAP21, ARHGAP24, ARHGAP28, ARHGAP29, ARHGAP39, ARHGAP42, ARHGEF10, ARHGEF3, ARID5B, ARL17B, ARL4C, ARL5A, ARL6IP1, ARPP19, ARPP21, ART3, ASAH1, ASPA, ASTN2, ATF7IP2, ATL2, ATOSA, ATP10B, ATP11A, ATP13A4, ATP1A2, ATP1B1, ATP1B3, ATP2A2, ATP2B4, ATP2C2, ATP6V0C, ATP6V1A, ATXN1, AUH, B4GALT1, BACH2, BBS2, BCKDHB, BCL2, BCL6, BEST3, BEX3, BICD1, BIN1, BOC, BRINP2, BRINP3, BTBD9, C1QB, C2CD2, CA2, CAB39L, CACNA1A, CACNA1B, CACNA1C, CACNA1D, CADM1, CADPS2, CALM1, CALM2, CALM3, CALN1, CAMK2N1, CAP2, CAPZB, CARNS1, CASK, CBLN2, CCDC122, CCDC144A, CCDC3, CCDC7, CCDC88A, CCK, CCND3, CCNH, CCNI, CCNY, CCSER1, CD109, CD163, CD302, CD44, CD81, CDC14A, CDC14B, CDH10, CDH11, CDH12, CDH2, CDH20, CDH23, CDH8, CDK18, CDK6, CDKL1, CDR2, CDS1, CEP112, CEP350, CEP85L, CERCAM, CFAP47, CFAP54, CGNL1, CHD7, CHKA, CHORDC1, CIITA, CKB, CKLF, CLASP2, CLDND1, CLEC2D, CLIP4, CLU, CMC1, CNDP1, CNN3, CNR1, CNTN3, CNTNAP3, CNTNAP3B, CNTNAP4, CNTNAP5, CNTRL, COL21A1, COL24A1, COL25A1, COL27A1, COL4A2, COL4A4, COL5A3, COL9A1, COLEC12, CORO1C, CPD, CPEB1, CPEB2, CPEB3, CPNE8, CPQ, CRB1, CREBRF, CSF2RA, CSGALNACT1, CSMD2, CSMD3, CST3, CTIF, CTNND2, CUX2, CX3CR1, CYBB, DAAM1, DAAM2, DAPK1, DAPK2, DDR2, DGKB, DGKG, DIO2, DIP2B, DKK3, DLEU7, DLG1, DLGAP1, DMD, DNAH11, DNAH7, DNAJC1, DNER, DNM2, DOCK1, DOCK11, DOCK4, DOK6, DPY19L1, DPYD, DRC8, DSE, DST, DTNA, DTNB, DUSP16, EDIL3, EEPD1, EFR3B, EGFR, EGLN3, EHBP1, EID1, EIF4A2, EIF4G3, ELAVL2, ELL2, ELMO1, ELOVL5, ENAH, ENOSF1, ENOX1, ENOX2, ENPP2, EPB41L3, EPHB1, EPS15, EPSTI1, ERBB4, ERBIN, ESRRG, ETNPPL, ETV1, ETV5, FAAH2, FAM107A, FAM107B, FAM135A, FAM13A, FAM13C, FAM171A1, FAM184A, FAR2, FBXL7, FBXO31, FBXW7, FCHSD2, FGD4, FGF14, FGFR3, FIGN, FKBP5, FMN1, FMNL2, FNBP1, FOCAD, FOXO1, FOXP1, FOXP2, FRAS1, FRMD4A, FRMD4B, FRMD6, FRMPD4, FUT9, FYB1, FYN, GAB1, GABRA1, GABRA2, GALNT13, GAP43, GAPDH, GARNL3, GAS7, GCA, GDAP1, GFAP, GJA1, GLCE, GLDN, GLI2, GLI3, GLIS3, GLUL, GMPR, GNA14, GNAQ, GNG7, GPBP1, GPC5, GPC6, GPCPD1, GPI, GPR155, GPR158, GRAMD1C, GREB1L, GREM1, GRIA2, GRIA4, GRID2, GRIK4, GRIN2C, GRM3, HCLS1, HECW1, HGF, HHAT, HIF1A, HIF3A, HIP1R, HMBOX1, HNRNPDL, HOMER1, HPS3, HS3ST5, HSP90AA1, HSP90AB1, HSPA12A, HTRA1, HUNK, HYDIN, IBTK, IFI16, IGF1R, IGF2R, IGSF21, IKZF2, IL10RA, ILDR2, INPP5D, INTS10, IQCJ-SCHIP1, IQGAP1, IRS2, ITCH, ITGA2, ITGA8, ITGAX, ITGB8, ITPKB, ITPR1, ITPR2, ITPRID2, IWS1, KANK1, KANSL1, KANSL1L, KAT2B, KAZN, KCND3, KCNH8, KCNIP1, KCNIP4, KCNMB2, KCNMB4, KCNN2, KCNQ3, KCTD12, KCTD3, KIDINS220, KIF13A, KIF16B, KIF3A, KIF6, KIRREL3, KLHL1, KLHL3, KYNU, L3MBTL4, LAMA2, LDB3, LDLRAD4, LGALS3, LGI1, LHFPL6, LIFR, LIMA1, LMBRD1, LMO4, LPL, LRFN5, LRIG1, LRMDA, LRP1B, LRP4, LRP8, LRRC7, LRRC8B, LRRFIP1, LRRFIP2, LRRK2, LRRTM3, LTBP1, LUC7L2, LUC7L3, LUZP2, LY96, LYVE1, MAF, MAML2, MAN1A1, MAN1C1, MAOB, MAP1B, MAP4, MAP4K4, MAP7, MAPK14, MAPRE2, MAPT, MBNL1, MDGA2, MED12L, MEF2A, MEF2C, MEGF9, MEIKIN, MFF, MFSD1, MGAT4C, MGAT5, MGST1, MIB1, MINDY2, MITF, MKLN1, MMD2, MOB3B, MOG, MON2, MPHOSPH8, MRAS, MRTFB, MS4A6A, MS4A7, MSR1, MT1E, MT3, MTERF1, MXI1, MYO1D, MYO1E, MYO9B, MYRFL, N4BP2, NACC2, NAP1L2, NAP1L3, NAP1L5, NAV2, NAV3, NCAM2, NCBP3, NCOA1, NDFIP1, NDRG1, NDRG2, NDUFAF6, NEGR1, NEK11, NETO2, NHSL1, NIPSNAP2, NKAIN2, NKAIN3, NLGN1, NLGN4Y, NOTCH2, NPAS2, NPAS3, NREP, NRGN, NRXN1, NSMAF, NTM, NTRK2, NTRK3, OLFM2, OLR1, OSBPL3, OSBPL6, OSMR, OTOGL, OTUD7B, OXR1, PACRG, PADI2, PAFAH1B1, PALLD, PAM, PAPOLA, PARD3, PARD3B, PARP4, PARP8, PBX1, PBX3, PCDH17, PCGF5, PCMTD1, PCMTD2, PCSK6, PDCD4, PDE10A, PDE1A, PDE3A, PDE3B, PDE4B, PDE4DIP, PDE7A, PDE8A, PDE8B, PDGFC, PDZD2, PEBP1, PEG3, PELI1, PEX5L, PGAP1, PGM2L1, PHACTR1, PHC2, PHF20, PHF20L1, PHF21A, PIK3C2A, PIK3C2B, PIK3CA, PIP4K2A, PIP5K1A, PIP5K1B, PITPNC1, PJA2, PKNOX2, PLA2G4C, PLCE1, PLCG2, PLCL1, PLD5, PLEC, PLEKHA5, PLEKHA6, PLEKHG3, PLPP4, PLPPR1, PLS3, PLSCR1, PLSCR4, PLXDC2, PNISR, PNMA2, PNPLA7, POLR2F, PPARGC1A, PPM1K, PPP1R12B, PPP6R2, PREPL, PREX2, PRICKLE1, PRICKLE2, PRKAG2, PRKAR1A, PRKCA, PRKCE, PRKD1, PRMT2, PRNP, PSEN1, PSME4, PTCHD1, PTK2B, PTMA, PTPN12, PTPN13, PTPN2, PTPRC, PTPRD, PTPRG, PTPRJ, PTPRT, PXK, PYGL, QDPR, QKI, QTMAN, RAB3B, RAB3IP, RABGEF1, RAD18, RALGAPA2, RALYL, RAMP1, RAPGEF1, RAPGEF6, RASA2, RASGEF1C, RASGRF2, RASSF4, RBFOX3, RBM25, RBMS3, RBPJ, RBPMS, RELN, REPS1, RERG, RFTN1, RFX4, RGCC, RGS4, RGS6, RHBDL3, RHOBTB1, RHOBTB3, RILPL1, RIN2, RLF, RNASET2, RNF13, RNF144A, RNF144B, RNF149, RNF150, RNF19A, RNF217, RNF220, RNPC3, ROCK1, RORA, ROS1, RPGR, RPH3A, RPS19, RPS6KA2, RPS6KA5, RTN1, RTN4, RUFY2, RUFY3, RUNX2, RYR2, RYR3, SAMD4A, SCAMP1, SCD, SCG2, SCIN, SCRN1, SEC14L5, SEL1L3, SELENOP, SEM1, SEMA3B, SEPTIN7, SEPTIN8, SERINC1, SERINC5, SERPINI2, SESN1, SESTD1, SFMBT2, SGCD, SGCZ, SGK1, SGK3, SH3BGRL, SH3RF1, SH3TC1, SHC3, SHISA6, SIK3, SIPA1L1, SKAP2, SKIL, SLA, SLC11A1, SLC13A3, SLC16A10, SLC1A2, SLC1A3, SLC20A2, SLC22A23, SLC24A2, SLC25A13, SLC25A33, SLC25A36, SLC25A37, SLC2A13, SLC2A9, SLC35F3, SLC38A2, SLC39A11, SLC39A12, SLC44A3, SLC4A8, SLC5A11, SLC5A3, SLC6A1, SLC6A11, SLC7A2, SLC9A9, SLCO1A2, SLCO1C1, SLF2, SLIT2, SMAD1, SMAD3, SMARCA2, SNAP25, SNCA, SNED1, SNTG1, SNX27, SNX29, SORBS1, SOX6, SP100, SPAG1, SPARCL1, SPATA13, SPATA6, SPOCK3, SPOP, SPP1, SPRED1, SPRED2, SRCIN1, SREBF2, SRGAP1, SRGAP2, SRGAP2B, SRGAP3, SRRM1, SRRM2, SSH2, ST3GAL6, ST6GAL2, ST6GALNAC3, ST8SIA1, STARD13, STK32B, STK38L, STMN1, STMN2, STRBP, STRN, STXBP5L, SUCLG2, SUGCT, SULF2, SV2A, SVIP, SYN3, SYNDIG1, SYNE1, SYNJ2, SYNM, SYNPR, SYT1, SYT14, SYTL4, TAB2, TACC1, TAFA1, TAFA2, TANC2, TANK, TAOK3, TAPT1, TASP1, TBC1D1, TBC1D12, TBC1D14, TBC1D2B, TBC1D5, TBC1D8, TCF4, TENM2, TENT2, TERF2IP, TESK2, TFEC, TFRC, TGFB2, TIAM1, TIAM2, TLR2, TMC7, TMEFF1, TMEM132C, TMEM144, TMEM163, TMEM165, TMEM232, TMEM63A, TMEM65, TMSB4X, TMTC1, TMTC4, TNFAIP8, TNIK, TNK2, TNPO1, TNRC18, TNS3, TOGARAM2, TP53TG5, TPCN1, TPD52L1, TPK1, TPST1, TRAF3IP2, TRIO, TRPM2, TRPM3, TRPS1, TSC22D1, TSPAN7, TSPYL1, TTN, TUBA1B, TXNIP, UACA, UBASH3B, UGCG, UNC5D, USP15, USP9Y, UST, UTRN, UTY, UVRAG, VAMP2, VAV3, VCAN, VEGFA, VIM, VMP1, VOPP1, VPS41, VPS8, VSNL1, VTI1A, WDR49, WIPF1, WIPF3, WLS, WNK1, WSB1, WWOX, WWP1, XYLT1, YWHAB, YWHAG, YWHAH, YWHAZ, ZBTB16, ZC3HAV1, ZDHHC2, ZDHHC21, ZEB2, ZFPM2, ZFYVE16, ZHX2, ZKSCAN1, ZNF146, ZNF280D, ZNF365, ZNF493, ZNF608, ZNF609, ZNF704, ZNF706, ZNF804B, ZNF98, ZSWIM6
